Paper: PMC7698121
Gene lists read by software from the paper's tables and supplementary files (Rummagene). Names were converted to human gene symbols, whatever the organism studied; row order is not kept.

Column: pharmaceutics-12-01072.nxml--Formulation
Caption: a least square analysis of the independent variables on the dependent variables was performed (**Table 2**)  Full factorial design of experiment by JMP software. Analysis of independent variables like sonication time, HCO-40 wt % and OC-40 wt % on dependent variables like size, PDI, zeta potential, entrapment efficiency (EE) and loading efficiency (LE)F1F2F3F4F5F6F7F8F9F10F11
Genes (9): F2, F3, ATP5PF, F9, F11, F10, F5, F8, F7
